Paper: PMC4618757
Gene lists read by software from the paper's tables and supplementary files (Rummagene). Names were converted to human gene symbols, whatever the organism studied; row order is not kept.

Column: 12951_2015_Article_132.nxml--Up-regulation
Caption: expression of genes related to the cellular response to oxidative stress was evaluated (Table **3**)  Expression of genes involved in redox regulation in cellsGeneNCF2TXNRD2EPXPRNPCYGBMPV17PRDX3NME5PREX1
Genes (9): ALB, CAT, GLRX, GSTM3, GSTM5, GSTT1, MBL2, NCF1, SCARA3

Column: 12951_2015_Article_132.nxml--Unnamed_3
Genes (9): CYBA, DUOX1, EPHX2, GPX3, GSTM2, NUDT1, NUDT2, PNKP, TTN

Column: 12951_2015_Article_132.nxml--Unnamed_6
Genes (10): AOX1, CSDE1, GPX7, GSS, GSTA4, GSTZ1, KRT1, OXSR1, SOD1, SRXN1

Column: 12951_2015_Article_132.nxml--Unnamed_9
Genes (9): CYGB, EPX, MPV17, NCF2, NME5, PRDX3, PREX1, PRNP, TXNRD2

Column: 12951_2015_132_MOESM1_ESM.docx-0-Gene
Genes (68): ALB, ALOX12, ANGPTL7, AOX1, APOE, ATOX1, BNIP3, CAT, CSDE1, CYBA, CYGB, DHCR24, DUOX1, DUSP1, EPHX2, EPX, FOXM1, GLRX, GLRX2, GPR156, GPX1, GPX2, GPX3, GPX4, GPX7, GSR, GSS, GSTA4, GSTM2, GSTM3, GSTM5, GSTP1, GSTT1, GSTZ1, KRT1, LPO, MBL2, MGST3, MPV17, MSRA, MT2A, NCF1, NCF2, NME5, NUDT1, NUDT2, OXR1, OXSR1, PDLIM1, PNKP, PRDX2, PRDX3, PRDX5, PRDX6, PREX1, PRNP, PTGS1, RNF7, SCARA3, SELENOP, SIRT2, SOD1, SOD3, SRXN1, STK25, TTN, TXNRD1, TXNRD2
